Paper: PMC11511160
Gene lists read by software from the paper's tables and supplementary files (Rummagene). Names were converted to human gene symbols, whatever the organism studied; row order is not kept.

Column: pharmaceutics-16-01341.nxml-Table_1-HS_Code; pharmaceutics-16-01341.nxml-Table_7-HS_Code
Genes (6): C2, C6, C3, C5, C7, C4A
